Paper: PMC5966922
Source: Rummagene, which extracts columns of genes from supplementary tables. Genes are given as human symbols even where the study used another organism, and not in the table's order.

Column: 13059_2018_1441_MOESM1_ESM.xlsx-Sheet1-Gene_symbol
Caption: Upon publication of the original article [**1**]  Location of epigenetic clock CpGs in relation to the nearest glucocorticoid response element (as shown by within GR ChIP-Seq peaks in a lymphoblastoid cell line) and their methylation changes in response to the glucocorticoid receptor agonist dexamethasone. (XLSX 69 kb)
Genes (307): A1BG ABHD14A-ACY1 ABHD14B ABTB1 ACAP2 ACCS ACOT11 ADAD2 ADHFE1 AFF1 AGBL5 AIG1 AKT3 ALDH3B1 ALKBH3 ANXA9 ARHGEF25 ARL10 ARSG ATPAF1 AUP1 B3GALT6 BAZ2A BBS5 BCCIP BCO1 BIK BIRC2 BNC1 BTBD7 C8G C9orf85 CA3 CAPZB CASKIN2 CATSPERG CBX7 CCDC117 CCDC185 CCDC198 CCDC78 CCL27 CCL7 CCNF CCR10 CCSER1 CD164 CD274 CD79A CDCA2 CDH1 CEBPD CELF6 CEMIP CENPF CEP41 CFAP20 CHAF1B CHI3L2 CHST3 CIB2 CLCN2 CLEC3B CLOCK COA1 COL8A2 COLEC10 CRADD CRAMP1 CSNK1D CSPG5 CXADR CXCL16 CYFIP1 CYP2E1 DAW1 DEFB127 DEPDC1 DGKI DIRAS3 DKK3 DNAAF1 DNAJB13 DNASE2 DOCK9 DOK7 DOLPP1 DPP8 DRAP1 DST E2F2 EDARADD EIF3M ELAC2 ELP6 ENPP2 EPHX2 ERG ESYT3 EVA1C FAM241B FAM3C FAM50B FBXO28 FEM1C FGF18 FOXE3 FURIN FXN FZD9 GABRA4 GALC GALR1 GAP43 GJD4 GLB1 GLO1 GNAS GOLM2 GPR15LG GPR25 GPR68 GRIA2 GRIN2C GRWD1 HCRTR1 HMG20B HOXB4 HOXB8 HR HRC HSD17B14 IER2 IL36RN IL6ST IPO8 ITGA2B JPH3 KCNC2 KCNC4 KCTD18 KDM3A KHDRBS2 KLF14 KLF2 KLHL35 KLK13 KPNA1 KRT20 KRT33B LAG3 LAMA3 LARP6 LGALS1 LGI3 LOXL2 LTBP3 LTK LUC7L2 LYPD5 LZTFL1 MAP3K5 MAPKAP1 MCAM MGP MLLT6 MN1 MPI MRPL38 MRPS21 MUC17 MYBPC3 MYOZ1 MZB1 NAA60 NAE1 NAT10 NAXE NCAN NDUFA3 NDUFS5 NEK11 NHERF2 NHLRC1 NINL NLRP8 NOP2 NOX4 NPR3 NR2F2 NRDE2 NT5DC3 NTSR2 OSBPL10 P3H1 PAPOLG PATE1 PAWR PDCD6IP PDE4C PDGFB PDK4 PDLIM5 PDZD9 PEDS1-UBE2V1 PEG10 PGLYRP2 PIPOX PITPNM3 PLD6 PLK1 PLK2 POMC PPP1R12C PPP1R14A PPP1R16B PPP1R17 PPP1R35 PRDM12 PRKAA2 PRKG1 PRKG2 PRPF8 PRR22 PRRC1 PTGER2 PTH2 PTPRK PUM3 QNG1 RAPGEF1 RASSF4 RASSF5 REEP1 RFC3 RHBDD1 RIPPLY3 RPL31 RPS6KL1 RXRA SCAP SCD5 SCGN SDC2 SEC31A SEC61G SELP SFMBT1 SFRP1 SLC14A1 SLC20A2 SLC22A13 SLC28A2 SLC36A2 SLC66A2 SMARCAD1 SNRPB2 SNX8 SNX9 SOAT1 SPATA18 SPG11 SSRP1 ST3GAL4 STON1-GTF2A1L STRA6 SYNE1 TANGO2 TBATA TBC1D23 TCF15 TEKTL1 TEX264 TFAP2E THUMPD3 TIMM17A TJP1 TLCD4-RWDD3 TMEM121B TMEM234 TMEM263 TNFRSF13C TNFSF13B TNP1 TOM1L1 TRIP10 TRMT9B TUBB2B TXNDC15 TYMP TYW5 UCKL1 USP10 VGF VPS18 VPS26B WFS1 YPEL1 ZBTB5 ZMYND8 ZNF219 ZNF287 ZNF438 ZNF551 ZNF559-ZNF177 ZNF70 ZNF804B
